Paper: PMC4504837
Gene lists read by software from the paper's tables and supplementary files (Rummagene). Names were converted to human gene symbols, whatever the organism studied; row order is not kept.

Column: v1.xml-Table_2-Inflammatory_Mediators_Timeof_injury_7_days
Genes (6): CXCL9, IL17A, IL6, CXCL10, CCL2, IL7
